Paper: PMC9763853
Gene lists read by software from the paper's tables and supplementary files (Rummagene). Names were converted to human gene symbols, whatever the organism studied; row order is not kept.

Column: mmc6.xlsx-Suppl_Table_5-Supplementary_Table_5_Manually_curated_list_comprising_all_COSMIC_genes_plus_other_relevant_lung_cancer_associated_genes
Caption: Supplementary Table 5
Genes (771): PICALM, APC, EPS15, FHIT, GOLGA5, DCAF12L2, SDC4, BLM, FCRL4, PAX7, TRIM24, ATP1A1, PIM1, STAG2, H3C2, CHEK2, HOXD13, MACF1, SIGLEC7, TFRC, TAF15, POU5F1, KIAA1549, KDM5A, LSM14A, IRS4, RFC3, SETD1B, EIF4A2, SDHC, H3-3B, BMPR1A, CCR7, RPL22, MYO5A, CNOT3, CD40, RNF213, NRG1, FBXW7, PDE4DIP, HOXC13, TCF3, RNF43, KAT6B, TPR, PBX1, LCK, RICTOR, FOXO3, SMAD2, PTPRD, SGK1, LCP1, SETBP1, MAX, TP53, BAP1, BAX, CDC73, OLIG2, FOXO1, MTOR, WAS, HIF1A, COL2A1, TRIB3, APOBEC3B, POU2AF1, SHTN1, RPA1, FGFR2, RAD52, CUL3, RAD17, CCNE1, MAF, KDM6A, NBEA, YWHAE, GSK3B, WWTR1, NCOA1, PDGFB, PWWP2A, PER1, TRD, SRGAP3, RARA, SMAD4, MUC1, TBX3, TRIM27, CIC, JAZF1, P2RY8, BIRC3, RPA3, TCL1A, MECOM, GNA11, ABL2, TLX3, GMPS, NTRK1, PMS2, SS18, ROBO2, BCR, CD79B, KAT7, MED12, SFRP4, NGF, MAP2K1, TCEA1, CYLD, RAD51, SYK, POLD3, ASPSCR1, ERBB3, USP6, FOXA1, MYC, U2AF1, NFATC2, LEPROTL1, HRAS, GLI1, KCNJ5, CLP1, TNFRSF9, AKT3, ACVR2A, CDK12, TEC, RBM15, PRDM2, BCL11A, SLC34A2, IL2, EIF3E, SIRPA, ERCC3, AFDN, SOX21, HERPUD1, CBL, CTNNA2, COL1A1, MDM4, KIT, KMT2D, MDM2, PDPK1, PIK3CB, NCOA4, B2M, NBN, USP44, ZEB1, LRIG3, ELF3, FLT4, PDCD1, PDGFRA, FUBP1, AR, MET, THRAP3, BCL3, MDC1, LPP, EP300, MLLT3, NFKB2, LMO1, FCGR2B, NTHL1, GATA2, CBFB, CBLB, TRA, LHFPL6, REL, CDKN1B, SSX2, TNFRSF17, KDSR, SIX1, EBF1, BCL10, FANCF, PIK3R1, SNX29, ABI1, PATZ1, MLLT1, KEAP1, RFWD3, CEBPA, SRSF3, BCL2, MLST8, ATP2B3, GNAS, CIITA, MSI2, CEP89, SRC, LMNA, NONO, TRRAP, CDKN1A, RFC4, TP53BP1, RPA4, GAS7, CLIP1, MAML2, MUTYH, ERCC4, PRPF40B, KDR, CCND3, NACA, GATA3, EXT2, PTPRC, PTK6, TMPRSS2, SH2B3, MYH9, ARID1B, KMT2A, KTN1, NSD2, PMS1, AFF4, ETNK1, KDM5C, ATRX, XPC, SSX4, MN1, CHST11, GRM3, GOPC, PRKCB, ZNF479, FANCD2, PDCD1LG2, PML, LMO2, PBRM1, COX6C, STK11, FOXO4, CREB3L1, NPM1, RMI2, MUC16, TERT, CREBBP, RHOH, N4BP2, CSF1R, PRKACA, OMD, IL21R, XPO1, CCR4, MLH3, ERBB4, RUNX1, USP8, MLLT11, HOOK3, MLF1, MYH11, STIL, BUB1B, SFPQ, CTNND1, SMARCE1, MGMT, PSIP1, NF1, NUTM2B, RABEP1, PTPRB, IKBKB, SMARCB1, BCL7A, PREX2, RBM10, TET2, BRCA1, NT5C2, CDK6, DEK, HEY1, PLCG1, SS18L1, SMARCA4, IRF4, ASXL2, ELL, ATIC, EXT1, NUTM1, CDH17, NOX1, DDX10, PAX5, PCM1, PTPN13, BAZ1A, NF2, KAT6A, RPL5, CD274, MRE11, ESR1, FLNA, STAT3, PAX8, SIX2, ITK, ATF1, IGF2BP2, NDRG1, PPP6C, SDHD, RGS7, PCBP1, PRKAR1A, TSHR, TSC2, EED, SUFU, DDX5, PRF1, DCTN1, EZR, MACC1, CALR, KNL1, HSP90AA1, CARD11, TNFRSF14, DICER1, CTLA4, CHD4, COL3A1, EGFR, ITGAV, ACVR1, BCLAF1, BCL9, TCF12, BRCA2, TCF7L2, LATS1, LRP1B, RPA2, WNK2, PTEN, POLD2, XPA, VSIR, BCL11B, FLT3, ZNF331, DDIT3, FANCC, TRIO, FEN1, HOXA13, HAVCR2, ARHGEF10, NUP214, MLH1, SPOP, EML4, CD79A, CEP43, TMEM127, DDX3X, MLLT10, SUZ12, PIK3CA, GNAQ, ARID1A, IL7R, ARHGEF12, MYCN, CASP8, MTCP1, MLLT6, CYSLTR2, ATR, BRIP1, FAM131B, MSN, FAM135B, FBXO11, NIN, RAP1GDS1, MAPK1, FBLN2, ZNF521, TNFAIP3, QKI, RHOA, ETV5, BCL6, MALT1, CRTC1, SPEN, ATM, AFF3, DAXX, GRIN2A, ACSL6, POLD1, CCDC6, MAP2K4, CCND1, POT1, JAK2, BTG1, ZNRF3, VTI1A, LEF1, SET, CLTC, BIRC6, CDK4, BRD4, ETV4, ZMYM2, CRNKL1, CBLC, RAC1, BTLA, ETV1, MB21D2, GPC3, WRN, MYCL, HNRNPA2B1, FOXR1, SALL4, HMGA2, NUP98, ACSL3, RPN1, HOXA11, MAP2K2, KLF4, KLF6, TRAF7, TRIM33, H3-3A, FOXP1, MSH2, PIK3R2, POLG, RSPO3, FANCA, TNFRSF4, IL6ST, CHCHD7, SKI, DNM2, DNAJB1, TAL2, TET1, RSPO2, STAG1, CRLF2, PPM1D, POLE, CTNNB1, CAMTA1, SND1, AXIN1, BCORL1, UBR5, NSD1, CNTNAP2, PRDM16, TRB, BCL2L12, HMGA1, KIF5B, NCOA2, CASP9, RECQL4, SMAD3, CSF3R, CARS1, HOXD11, NUMA1, CASP3, AKAP9, CCND2, PDGFRB, LARP4B, CSMD3, JAK1, SDHAF2, CHD2, KNSTRN, NFIB, GATA1, CDH1, ADORA2A, ALK, ELN, FAT1, FH, ICOS, LIFR, NCOR1, ZNF429, SF3B1, RPL10, PAX3, CD28, PCNA, SDHB, BCL9L, FAS, ARHGAP5, CDKN2C, MSH6, RGPD3, PHF6, WDCP, AFF1, NSD3, NFE2L2, TP63, FOXL2, THEM4, CPEB3, HLF, TFG, MPL, RAD21, KMT2C, TGFBR2, HIP1, IL2RB, ABL1, LYL1, PLAG1, LATS2, STAT6, CDKN2A, DCC, EWSR1, PRRX1, AKT1, FGFR3, ZCCHC8, BRD3, FANCE, NRAS, ARID2, CD74, CBFA2T3, GRB2, SOCS1, ELF4, DGCR8, WT1, EZH2, MITF, SSX1, SBDS, TRIP11, HSP90AB1, ERCC5, DDX6, MYD88, HOXC11, STAT5B, PTPRK, NOTCH2, RAD51B, SMARCD1, SPECC1, STRN, IDH2, CREB3L2, WIF1, MEN1, TFE3, MYOD1, IDH1, BTK, JAK3, ERG, PTPRT, TBL1XR1, ARNT, SOX2, CLTCL1, ARAF, ARHGEF10L, AMER1, NAB2, CNBP, TOP1, EPHA3, GPC5, BZW2, TSC1, RANBP2, CANT1, EPAS1, PRDM1, ERCC2, ELK4, ZRSR2, NR4A3, NCKIPSD, PPARG, CTNND2, CDH10, TPM4, AKT2, ISX, ZNF384, EPHA7, PABPC1, NCOR2, ERC1, NOTCH1, GPHN, MRTFA, PPFIBP1, PHLPP1, HLA-A, HOXA9, FANCG, S100A7, ZFHX3, FGFR1, FSTL3, FLI1, CD209, TFEB, TAL1, RET, BMP5, CTCF, IKZF1, MAP3K1, SETD2, CNTN3, MYB, DDR2, NKX2-1, TNC, FAT4, TFPT, NFKBIE, CUX1, MAP3K13, PTPN11, CXCR4, POLD4, MAFB, BRAF, ID3, SETDB1, RB1, KRAS, ERBB2, RUNX1T1, VTCN1, DNMT3A, LIG1, SH3GL1, TNFRSF18, FNBP1, EXO1, A1CF, CCNB1IP1, PALB2, RFC1, LAG3, CREB1, FUS, EIF1AX, KLK2, PTPN6, FGFR4, FAT3, RAF1, GSK3A, ALDH2, CD27, ETV6, CHIC2, CYP2C8, PPP2R1A, POLQ, ROS1, SSBP1, FES, CDX2, NUTM2D, ARHGAP26, SMO, PHOX2B, TENT5C, AXIN2, RFC2, LASP1, CCNC, PIERCE2, PRCC, FLCN, CNTRL, LZTR1, CACNA1D, PAFAH1B2, TPM3, CDKN2B, RFC5, ACKR3, ECT2L, FKBP9, SDHA, HNF1A, CRTC3, JUN, DDB2, SMC1A, BCOR, VAV1, ASXL1, RPS6KB2, DROSHA, CD276, BARD1, VHL, RAD50, ZMYM3, SRSF2, CNBD1, CDH11, RALGDS, MNX1, TLX1, FEV, FAM47C, ANK1, NTRK3, PTCH1, FIP1L1, ZBTB16, SLC45A3, H4C9, MUC4

Column: mmc7.xlsx-Suppl_Table_6-Supplementary_Table_6_List_of_putative_NSCLC-BM_driving_genes_identified_in_this_study
Caption: Supplementary Table 6
Genes (103): CCNE1, BUB1B, LZTR1, RB1, PTPRC, CHD3, MLLT1, APC, KDM5A, JAK2, NAA15, MYC, TP53BP1, CLTC, ELK4, SDHC, MAP3K1, KMT2A, COX6C, ELF3, ERC1, ERCC2, CDKN2A, DDR2, SPECC1, SIN3A, RAD52, MSH6, PDGFRA, ATM, FGFR3, USP9X, EP300, KDM6A, DDX3X, UBR5, PABPC1, NF1, STAG2, KRAS, NSD1, SPOP, AKT1, KDR, FCGR2B, CD274, CASP8, SMARCA4, EXT2, TP53, SEPTIN5, RPA3, CDK12, EGFR, TP63, SLC45A3, NUMA1, MTOR, WWTR1, BZW2, SETD2, RUNX1, NTRK3, MLLT11, RPS6KB2, CIC, TPR, LATS1, AJUBA, CHD8, CTNNB1, TBX3, DCC, KLF5, FANCF, PDCD1LG2, PBRM1, RFC1, CDKN2B, FGFR2, EPHA2, RAD51, SRC, RAD51B, CTCF, TRAF3, DGCR8, RAB14, CDC73, NF2, NTRK1, FIP1L1, ERBB2, ASPSCR1, NOTCH1, KIT, CREBBP, HRAS, MAP2K4, POLD4, MDM4, CHIC2, ARID1A

Column: mmc5.xlsx-Suppl_Table_4-Supplementary_Table_4_Copy_number_of_87_cancer-associated_genes_assessed_by_Nanostring_in_4_NSCLC-BM_pairs_and_one_additional_BM_sample_in_the_discovery_cohort
Caption: Supplementary Table 4
Genes (86): CSMD1, APC, TP53, NKX2-8, BRCA1, MYC, MDM2, CRKL, TP73, CDK4, EEF1A2, PDGFRA, CCND2, KDR, ITGB4, BCL2L2, GPC5, BIRC2, IGF1R, KIT, CDKN1A, WT1, PAX9, FOXO1, NCOA3, SKP2, FHIT, LTO1, MYCL, PIK3CA, KRAS, BBC3, DCC, MET, MAP2K4, MAGI3, MDM4, MYB, CDKN2A, MCL1, BCL2L1, NSD3, MYCN, ERBB2, AKT3, CDK6, BRCA2, MAP3K5, E2F3, GRB2, PTEN, DYRK2, SHH, RB1, IRS2, YWHAZ, CDKN2C, TRAF2, TCIM, REG4, HMGA2, RPS6KB1, GAB2, NF1, MELK, REL, EGFR, FADD, FGFR1, TERT, JUN, NKX2-1, PRKN, PRKCI, VEGFA, YAP1, CCNE1, MITF, AURKA, DCUN1D1, MAPK7, PDE4D, ZNF217, CCND1, PTPRD, AKT2
